Source: Rummagene, which extracts columns of genes from supplementary tables. Genes are given as human symbols even where the study used another organism, and not in the table's order.

Genes (1206): ABCC1, ABCC10, ABCC4, ABHD11, ABHD14A-ACY1, ABHD17B, ABL2, ABR, ACADM, ACBD5, ACIN1, ACP5, ACSL3, ACSL4, ACSL5, ACTA2, ACTR3C, ACVR1B, ACY1, ADAM22, ADAR, ADARB1, ADD1, ADD3, ADK, ADPGK, AFF3, AGL, AGPAT1, AHCYL2, AHI1, AIM2, AKAP13, AKAP19, AKIRIN1, AKT1, ALDH1A3, ALDH1L2, ALDOA, ALDOC, ALG13, ALG9, AMD1, AMMECR1L, AMPD3, AMZ2, ANK2, ANK3, ANKFY1, ANKRD12, ANKRD16, ANKRD44, ANKS1B, ANO6, ANP32E, AP2M1, APC, API5, APLP2, APPL2, APTX, ARAP1, ARCN1, ARHGAP19, ARHGAP9, ARHGDIA, ARHGEF2, ARHGEF38, ARHGEF7, ARID4B, ARID5B, ARL13B, ARL5A, ARLN, ARMC10, ARMC8, ARMCX6, ARPC2, ARPC4, ASAP1, ASB7, ASCC1, ASNS, ASPH, ASTN2, ASXL1, ATAD3A, ATF7, ATF7IP2, ATG13, ATL1, ATL2, ATN1, ATP1A1, ATP1A3, ATP2C1, ATP5F1A, ATP5MG, ATP5PF, ATP6V0C, ATP6V1H, ATP8A1, ATRN, ATXN3, ATXN7, B3GNT5, B4GALT2, BAG5, BAG6, BANK1, BBC3, BCAR1, BCAT1, BCKDHB, BCL2, BCL2L11, BCL6, BEST1, BHLHA15, BID, BIRC3, BLCAP, BMAL2, BMF, BMI1, BMP1, BORCS8-MEF2B, BPHL, BRCA1, BRCC3, BRD9, BRF1, BRWD1, C19orf12, C1D, C1QL3, C1orf122, C3orf18, C9orf72, CAB39, CABIN1, CACNA1A, CACNB4, CADM1, CALCRL, CALHM2, CALU, CAMK1, CAMK2B, CAMKK1, CAMTA2, CARD8, CARS1, CASP10, CASP2, CASP8AP2, CAST, CBX5, CCDC17, CCDC186, CCDC39, CCDC66, CCDC73, CCDC85A, CCDC88A, CCM2, CCNC, CCNG1, CCNJ, CCNY, CCT4, CCT7, CD101, CD109, CD164, CD1D, CD22, CD36, CD46, CD53, CD68, CD83, CDC42SE2, CDH24, CDK1, CDK16, CDK17, CDK2AP1, CDK5RAP1, CDKN3, CDV3, CDYL, CEBPG, CELF6, CENPL, CEP170, CEP57, CEP85L, CERS6, CERT1, CFAP44, CFL2, CHD1L, CHD2, CHD3, CHEK1, CHL1, CHLSN, CHN2, CHPF, CIZ1, CLCN4, CLCN5, CLEC16A, CLEC18A, CLEC2D, CLEC4A, CLINT1, CLMB, CLPTM1, CLTA, CMIP, CMPK2, CMSS1, CNN2, CNOT1, CNOT10, CNOT4, CNTNAP4, COMMD3-BMI1, COMT, COPA, COQ7, CORO7, CORO7-PAM16, CPD, CPEB2, CPEB3, CREB3L2, CREB3L4, CREB5, CREBRF, CREM, CRTAC1, CRYZ, CSAD, CSE1L, CSNK1E, CTDNEP1, CTDP1, CTNNA3, CTNND1, CTTN, CUX1, CXCR5, CYB561D1, CYB5R3, CYBB, CYBC1, CYFIP2, CYREN, DAG1, DAXX, DAZAP2, DBNDD1, DCAF4, DCAF6, DCAF8, DCTN1, DDHD2, DDR1, DDX39B, DDX3X, DEF8, DEK, DGKA, DGKH, DGKZ, DHRS2, DHRS9, DHX16, DHX32, DHX40, DIDO1, DIP2A, DIS3L, DKK2, DMD, DMPK, DMTF1, DNAAF4, DNAJC25-GNG10, DNAJC7, DNER, DNHD1, DNMT3L, DOCK8, DOK3, DPF1, DPYSL2, DRC4, DTNB, DTX2, DUOX2, DUSP6, DUT, DYRK1A, DYRK1B, E2F5, ECE1, ECHDC1, EEIG1, EHBP1, EID3, EIF4G2, EIF5A, ELF4, ENO1, ENOSF1, ENSA, EPB41L1, EPB41L2, EPB41L5, EPHX3, EPS15, ERAP1, ERAP2, ERBIN, ERC1, ERCC6, ERMAP, ETF1, ETS1, ETS2, ETV4, EXOC1, EXT2, EZH2, F13A1, FAM13B, FAM156A, FAM184A, FAM53C, FAT3, FBXO11, FBXO15, FBXO25, FBXO34, FBXW11, FBXW8, FCER2, FCHO1, FCRL5, FDPS, FES, FFAR2, FGD3, FGFRL1, FGGY, FLNB, FMNL3, FNDC3A, FNDC8, FNDC9, FOXE1, FOXJ3, FOXP1, FOXR2, FOXRED1, FSD2, FXR1, FYN, FYTTD1, G3BP2, GAD2, GALNT14, GAR1, GAS7, GBA1, GCH1, GDPD1, GEMIN7, GEMIN8, GEN1, GFI1, GFM2, GFOD1, GGA1, GGA3, GIGYF2, GIPC1, GIT2, GK, GLS, GLT8D1, GLUL, GMDS, GNAI2, GNAS, GOPC, GPN1, GPR137, GPR160, GPR68, GPT2, GREB1, GSDMB, GSE1, GSR, GTF2A1, GTF2I, GTPBP3, GUCY1A1, GYS1, H1-4, H2AC16, H2AC17, H3C2, H4C5, HDGF, HDHD5, HECW2, HELZ2, HGF, HHEX, HIF1A, HILPDA, HINT1, HIVEP3, HK1, HMBS, HMGB2, HMOX2, HNRNPD, HNRNPK, HNRNPR, HOMER3, HRK, HS2ST1, HSPA12B, HSPB1, HSPBP1, HTR3A, HYAL1, HYLS1, ICA1, ICA1L, IDS, IFI44L, IFNLR1, IFT122, IFT22, IFT27, IFT43, IFT74, IFT80, IGSF8, IKBKB, IKZF1, IKZF2, IL17C, IL1B, IL6ST, ILRUN, IMPDH1, ING1, INPP4A, INTS14, INTS6, INVS, IP6K2, IPO8, IQSEC1, IRF2BP2, IRF3, IRF4, ITGA7, ITGAV, ITGB1, ITPR1, ITPRIPL1, ITSN2, JAG2, JDP2, JMJD1C, KANSL1, KAT5, KATNAL1, KCNAB2, KCNG2, KCNH2, KCNIP2, KCNN3, KCTD7, KDM2B, KIAA0586, KIF26B, KIF2A, KLF2, KLF6, KLHDC3, KLHL2, KLHL5, KNL1, KRAS, KRIT1, KRTCAP3, KTN1, LACTB, LANCL1, LARP1B, LARP4, LARP7, LBR, LCOR, LDHA, LEF1, LEMD2, LEPROT, LETM2, LETMD1, LGALS3, LGALS9, LIG4, LIMA1, LIMK1, LIPA, LITAF, LKAAEAR1, LMLN, LMNA, LOC391322, LPP, LPXN, LRP1B, LRP8, LRRC24, LRRC8D, LRRC8E, LRRFIP1, LRRN3, LRSAM1, LSM5, LSS, LTB4R, LTBP1, LTBP4, LYAR, LYRM2, M6PR, MAB21L3, MACF1, MADCAM1, MADD, MAFG, MAN1A1, MAN1B1, MANEAL, MAP4K4, MAP6, MAP7D3, MAPK1, MAPK8, MAPK9, MAPKAP1, MAPRE2, MARK2, MARK3, MAST4, MATR3, MAX, MBNL1, MBNL3, MBOAT7, MCFD2, MCL1, MCMBP, MDH1, MDM4, MEF2C, MEFV, MELK, MEMO1, MEPCE, METTL13, MFAP3, MGAT1, MGAT3, MGAT4B, MIB2, MICAL3, MIF4GD, MIXL1, MLKL, MLNR, MOB1B, MORF4L2, MOSPD3, MOV10, MPDZ, MPG, MPP1, MPST, MR1, MRPL55, MS4A7, MSANTD3, MST1R, MTHFD1L, MTRR, MTX3, MUC1, MUTYH, MX1, MYADM, MYH10, MYO1C, MZF1, NADK, NAE1, NAT1, NAV1, NAV2, NBEAL1, NCKAP1L, NCOA7, NCOR2, NDC1, NDOR1, NDRG1, NECTIN1, NEGR1, NEIL2, NEK3, NEK6, NF1, NF2, NFAT5, NFATC1, NFATC2, NFIA, NFKBIL1, NFU1, NIBAN1, NKAIN2, NKIRAS2, NLRP2, NNT, NOL8, NPAS3, NPEPL1, NPRL3, NPTN, NR3C1, NR3C2, NR4A3, NREP, NRF1, NRP2, NSD2, NSMCE4A, NSMF, NT5C3A, NUBPL, NUDT4B, NUP155, NUP62, NUP93, NUSAP1, NXN, NXPE3, OAS2, OCIAD1, OGFRL1, OGG1, OLFML1, OR51E1, ORMDL1, OSBPL10, P2RX5, P2RY12, P4HA1, P4HA2, PACS2, PAICS, PAK4, PALM2AKAP2, PAM, PAN2, PANK1, PAPOLA, PARD3, PARD6G, PARP12, PARP15, PARP8, PARP9, PARVG, PAXBP1, PBLD, PBRM1, PCDHGA4, PCDHGA5, PCDHGA6, PCDHGA8, PCDHGB7, PCDHGC4, PCYT2, PDCD4, PDE4A, PDE4D, PDE7A, PDHX, PDLIM2, PDLIM5, PDS5A, PEDS1, PES1, PEX26, PGAP2, PHACTR4, PHB2, PHETA1, PHF6, PHKA1, PHOSPHO2, PIGT, PIKFYVE, PIN1, PIP4K2C, PIP5K1A, PITRM1, PKM, PKN1, PLCB1, PLCL2, PLCXD2, PLEC, PLEKHA8, PLEKHB1, PLEKHG4, PLEKHG5, PLGLB2, PLS1, PLSCR3, PLXNB1, PLXNC1, PMAIP1, PMEPA1, PML, PNKD, PNPLA8, POC1A, POC1B, POC1B-GALNT4, POGZ, POLL, POLR3B, POLR3H, POMT1, POMZP3, POT1, POU2F1, POU2F2, PPARA, PPARG, PPFIBP2, PPIE, PPM1A, PPM1B, PPP1CA, PPP1R12A, PPP1R3D, PPP2R1A, PPP2R1B, PPP2R2A, PPP2R5C, PPP2R5D, PPP4R4, PPT1, PPT2, PRDM10, PRDM2, PREPL, PRKACA, PRKACB, PRKAR1A, PRKCB, PRMT3, PROM1, PRORP, PRPSAP2, PSMB5, PSMC2, PSMD1, PSMG1, PSMG3, PTCH1, PTK2, PTK2B, PTP4A2, PTPA, PTPN12, PTPN13, PTPN22, PTPN7, PTPRC, PTPRG, PTPRJ, PUF60, QSOX1, QTMAN, RAB11FIP3, RAB3IP, RAB40C, RAB43, RAB5B, RAB6D, RABEP1, RABGAP1L, RABL2B, RACGAP1, RAD23B, RAD51D, RAP1B, RAP1GDS1, RAPGEF6, RARA, RASGRP3, RASSF2, RASSF3, RBBP6, RBFOX2, RBM14-RBM4, RBM20, RBM34, RBM39, RBM47, RBMX, RBPJ, RBPMS, RCAN3, REC8, REL, RELA, RETREG1, RFC5, RGPD1, RGPD2, RGPD6, RHBDF2, RHOBTB1, RHOBTB2, RHOC, RIMS1, RIPOR1, RNF138, RNF14, RNF145, RNF180, RNF185, RNF19A, RNF213, RNF38, RO60, ROBO2, RPAIN, RPAP3, RPL13, RPL15, RPL17, RPL21, RPL31, RPLP1, RPS10, RPS10-NUDT3, RPS21, RPS24, RPS27A, RPS3, RPS6KC1, RRAGD, RREB1, RRM2, RRM2B, RSRC2, RUFY1, RUFY3, RUNX2, RUNX3, RWDD3, S100PBP, SAFB, SAMD13, SAMD9L, SATB1, SC5D, SCNN1D, SCRN3, SDCBP, SDR16C5, SEC14L1, SEC22C, SEC23B, SEC24A, SEH1L, SEL1L, SEMA4A, SEMA4G, SEMA7A, SERF1A, SERPINA10, SERTAD3, SET, SEZ6L2, SF1, SF3A1, SF3B1, SFMBT1, SGPP1, SH2B1, SH2D3C, SH3BGR, SH3BP2, SH3GL1, SH3KBP1, SHC1, SHMT2, SHROOM4, SIN3A, SIRPA, SLAMF6, SLC11A2, SLC12A2, SLC12A4, SLC12A6, SLC19A1, SLC1A4, SLC1A5, SLC24A5, SLC25A1, SLC25A11, SLC25A25, SLC25A45, SLC26A1, SLC26A6, SLC30A5, SLC34A3, SLC35F4, SLC38A1, SLC38A10, SLC38A6, SLC41A3, SLC43A3, SLC4A2, SLC4A4, SLC52A2, SLC5A5, SLC6A5, SLC9A6, SLFN5, SLIT1, SMARCA4, SMARCAD1, SMIM12, SMIM14, SMIM19, SMIM8, SMPD1, SNRNP27, SNRNP35, SNX1, SNX12, SNX16, SNX21, SNX3, SOCS5, SORBS1, SOX5, SP1, SP100, SP110, SP3, SPAG1, SPAG9, SPDYE5, SPECC1L, SPEG, SPOCK2, SPTAN1, SQSTM1, SRGAP2, SRP19, SRSF2, ST3GAL6, STAG2, STAT1, STAT3, STAU2, STIM2, STK24, STMN1, STRADA, STX16, STXBP5, SUCNR1, SUN1, SUN2, SUPT20H, SUPT5H, SUV39H2, SWT1, SYBU, SYNC, SYNCRIP, SYNE2, SYPL1, SYTL2, TACC1, TAF1, TAOK1, TAP2, TAPBP, TATDN3, TAX1BP1, TBC1D2B, TBCK, TBL1X, TCEA2, TCF12, TCF4, TCTN1, TCTN2, TECPR2, TEDC1, TES, TESPA1, TEX264, TFDP2, TFEB, TFEC, TFG, TGFBR3, TGIF2, THADA, THAP4, THBS3, THSD4, THTPA, TIPARP, TJP2, TK2, TLCD4-RWDD3, TLCD5, TLK1, TM4SF19, TMBIM6, TMC6, TMCC2, TMCO1, TMEM106C, TMEM161A, TMEM169, TMEM184B, TMEM200B, TMEM237, TMEM65, TNFRSF18, TNFSF10, TNFSF11, TNFSF13, TNIP1, TNIP2, TNPO2, TNRC6B, TNRC6C, TOB1, TOP6BL, TOX2, TP53, TP53I3, TPD52L2, TPM3, TPRA1, TRAF5, TRAPPC13, TRIM7, TRMT1, TRMT10A, TRMT1L, TRPM3, TRPT1, TSC2, TSEN2, TSPAN14, TSPAN3, TSPOAP1, TTC27, TTC39C, TTLL3, TUBGCP5, TYMP, TYROBP, UBA5, UBAC2, UBE2D1, UBE2D3, UBE2E3, UBE2H, UBN1, UBR7, UHMK1, UIMC1, UPF2, URI1, USP20, USP48, UTP14A, UTRN, VAMP1, VAMP7, VARS2, VCF2, VDAC1, VDAC3, VEGFA, VIPAS39, VNN2, VPS13A, VPS13B, VPS13C, VPS16, VRK2, WARS1, WBP1L, WDR1, WDR17, WDR20, WDR5, WDR81, WEE1, WHRN, WIPF1, WIPI2, WSB1, WWC3, WWOX, XAF1, XBP1, XRCC4, YAF2, YIF1B, YPEL5, YWHAZ, YY1AP1, ZBP1, ZBTB10, ZBTB20, ZBTB33, ZBTB37, ZBTB40, ZC3H14, ZDHHC8, ZEB1, ZEB2, ZFAND1, ZFAND6, ZFAT, ZFP36L1, ZFP64, ZFTRAF1, ZFX, ZFYVE27, ZGPAT, ZHX1, ZKSCAN5, ZMYM2, ZMYND8, ZNF107, ZNF146, ZNF174, ZNF200, ZNF219, ZNF268, ZNF274, ZNF302, ZNF331, ZNF345, ZNF398, ZNF460, ZNF48, ZNF587, ZNF605, ZNF623, ZNF652, ZNF655, ZNF674, ZNF680, ZNF771, ZNF780A, ZNF821, ZNF84, ZNRF2, ZPBP2, ZSCAN9, ZSWIM8
Column: pone.0124638.s010.xlsx-3vs4-sign-gene

Genes (209): ACOT11, ADARB1, ALDH1A1, ALDH1A3, ALDH1L2, ALKBH2, ANAPC11, ANK3, ANKRD11, ANKRD12, ANKRD26, ARHGEF38, ARID5B, ARL5A, ARPP21, ASXL3, ATAD2B, ATP10A, ATP5PF, B3GALT5, BACE2, BAIAP2, BAZ1A, BBX, BCAR3, BEST1, BIRC7, BRF1, C1QL3, CACNB4, CADPS, CCDC73, CCDC85A, CD36, CDK2AP1, CERS6, CHCHD10, CHID1, CHST11, CLCN4, CNTN5, CPEB2, CPEB3, CPS1, CREB5, CSRNP3, CYS1, DAAM1, DGKH, DHRS2, DHRS9, DICER1, DKK2, DMD, DMKN, DMXL2, DNAAF2, DUSP6, EGFR, ESRP1, EVC, EXOC1, FAM111B, FAT3, FCER2, FCRL1, FCRL4, FCRLA, FCRLB, FFAR2, FMN2, FNDC1, FOXN3, FOXR2, FSTL5, GABPA, GAS7, GGT1, GLRA3, GPM6B, GPX1, GRAMD1B, GRM8, H4C5, HCK, HDAC9, HECW2, HEMGN, HHEX, HILPDA, HMMR, HTR3A, HVCN1, ICA1, IL17C, IL1B, INTS6, JDP2, KCNG2, KIAA0040, KTN1, LARP4, LARP7, LCMT2, LCOR, LIG4, LNPEP, LYPD1, MAB21L3, MACROD2, MAG, MAPK10, MAST4, MEF2C, MLNR, MX1, MYBL1, MYBPC2, NAXD, NCAM1, NCOA7, NCOR2, NDRG1, NELL1, NFAT5, NKAIN2, NKX2-1, NPAS3, NRP2, P2RY12, PARD3, PCCA, PCDH11Y, PCDH17, PELI2, PNCK, POLE2, POU2F1, POU2F3, PRX, PTGR2, PTPN13, PTPRG, PTPRT, RAB6D, RABGAP1L, RBBP6, RBM47, RCAN3, RRBP1, RTL4, RUNX2, SARDH, SAXO6, SDR16C5, SGCD, SH2D2A, SIGLEC10, SIGLEC11, SLAMF6, SLC1A2, SLC25A24, SLC6A5, SMIM14, SOCS4, SP100, SP110, SPMIP7, SRGAP2, SRMS, SRRT, STIM2, SYNE2, SYTL2, SYVN1, TACC1, TAT, TCF4, TCL1A, TCTN1, TFEC, THSD4, TJP2, TLR10, TMC5, TMEM37, TMEM54, TMEM91, TNFSF11, TNRC6B, TP53INP1, TRMT10A, TRPM3, UCHL5, USP44, VIPR2, VPS13A, VPS13B, WASF3, WHRN, XAF1, YPEL5, ZBP1, ZBTB20, ZBTB37, ZNF483, ZNF568, ZNF655, ZNF74
Column: pone.0124638.s009.xlsx-1vs2-sign-gene
Caption: that only 207 genes (1.5%) were upregulated and 33 (0.2%) downregulated with significant q-values (**S4 File**)  Gene-FRT.These files contain the changes in total mRNA levels in the FRT dataset, first and second biological replicates respectively. Plus the tracking output generated by Cuffdiff.(XLSX)  Click here for additional data file

Genes (154): ABCC4, ACSL4, ADARB1, ALDH1A3, ALDH1L2, ANAPC11, ANK1, ANK3, ANKRD11, ANKRD26, ARHGEF38, ARID5B, ARL5A, ARPP21, ATAD2B, BEST1, C1QL3, CACNA1A, CACNB4, CBFB, CCDC39, CCDC73, CCDC85A, CD36, CDK17, CELF2, CERS6, CLCN4, CLEC2D, CLMB, CMPK2, CPEB2, CPEB3, CYBB, DBNDD1, DGKH, DHRS2, DHRS9, DKK2, DMD, DMKN, DMXL2, DNAAF2, DNER, DRC4, DUSP6, ESRP1, F13A1, FAT3, FBXO25, FCER2, FCRL5, FFAR2, FOXN3, GABPA, GKAP1, GLS, GOLGB1, GPM6A, GPM6B, H2AC16, H4C5, HDAC9, HRK, HVCN1, ICA1, IL17C, INTS6, IRF2BP2, IRF4, KCNG2, LARP4, LCOR, LIG4, LKAAEAR1, LMO2, LNPEP, LOC391322, LRP1B, LRRN3, LTB, MAB21L3, MAPK10, MIXL1, MLKL, MRPL55, MX1, NCOA7, NCR3, NEB, NEGR1, NFAT5, NIPA2, OAS2, OLFML1, OPTN, OR51E1, P2RY12, PARD3, PAXBP1, PBRM1, PDE4D, PLEC, POU2F1, PTCH1, PTGR2, PTPN13, RAB6D, RABEPK, RABGAP1L, RBBP6, RBM20, RBM47, RCAN3, REC8, RIMS1, RIN2, RNASEH2B, RUNX2, SCN3A, SENP6, SLC34A3, SLC35F4, SLC4A4, SLC5A5, SLC6A5, SP110, SPDYE5, SRRT, STAT1, STIM2, SYNE2, SYTL2, TACC1, TCF4, TCTN1, TFEC, TMEM200B, TNRC6B, TP53INP1, TRIM17, TRMT10A, TSPOAP1, UCHL5, WWC3, XAF1, YPEL5, ZBP1, ZBTB20, ZBTB37, ZNF460, ZNF655, ZNRF2, ZSWIM8
Column: pone.0124638.s009.xlsx-3vs4-sign-gene

Genes (253): ABL2, ACSM3, ADARB1, AFF2, ALG9, ANK3, APBB3, APLP2, APOL3, ARHGAP11A, ARHGAP25, ARHGAP30, ARHGAP9, ARL13B, ASNS, ASPH, ATAT1, ATP2C1, ATP7B, ATPAF1, ATXN2L, ATXN3, AURKC, AVPR2, BCAP29, BCAR1, BCL2, BCL2L11, BCO2, BMF, BMP1, BZW2, C15orf40, C19orf12, CACNA1C, CALHM2, CALU, CCDC17, CCM2, CCPG1, CDADC1, CDH18, CERKL, CFAP69, CGGBP1, CHEK1, CLCN2, CNOT10, CNOT2, COLEC11, COX11, CSDE1, CTNND1, CYBC1, CYREN, DAG1, DDHD2, DDR1, DGKG, DIPK1A, DMD, DMPK, DNM1, DPF1, DROSHA, DTX2, E2F5, ELAC2, ELMO2, ENSA, EPB41L2, FAM13B, FAM3A, FCGR2A, FCGR2B, FES, FGGY, FLII, FOXP1, FUT8, FYN, FZR1, GABPB1, GAREM1, GIT2, GPBP1, GPR35, GSDMB, GYS1, HNRNPK, HYAL1, ICA1, IDS, IFT74, IKZF1, INTS14, INTS6, IRF3, IRF5, KCNN3, KLHL2, LRP8, MACROH2A1, MADD, MAPKAP1, MAPRE2, MAPT, MATCAP2, MBD1, MBNL3, MCFD2, MCM7, MCM9, MIA2, MIB2, MLLT10, MORF4L2, MROH8, MTF2, MTFR1L, MUTYH, MYB, NF2, NFATC1, NFATC4, NFKB2, NFKBIL1, NFRKB, NONO, NR3C1, NSD2, NUMB, ODF2, ODF2L, PABIR3, PAK4, PAN2, PBRM1, PBX3, PCDHGA10, PCDHGB3, PCDHGB7, PCGF5, PDCD2, PDE2A, PDLIM5, PES1, PGAP2, PHF8, PIGT, PIKFYVE, PJA1, PLEKHG5, PLGLB2, PML, PNPLA8, POGZ, POU2F1, PPHLN1, PRMT2, PRXL2B, PSIP1, PTBP3, PTCH1, PTK2B, PTPA, PTPN2, PUDP, QTMAN, RAB17, RAPGEF6, RBFOX2, RBM39, RBMX, RELA, REPS2, RIF1, RMDN2, RNF14, RNF146, RO60, RREB1, RUFY2, RUNX2, SAT1, SATB1, SCARF1, SEC22C, SEC24A, SEMA4A, SERPINB8, SGO1, SH2B1, SH2D3C, SHMT2, SLAMF6, SLC11A2, SLC12A2, SLC16A4, SLC30A5, SLC34A3, SMIM8, SMN2, SMPD4, SMUG1, SNX21, SP110, STAG2, STAU2, STRADA, SUGCT, SUGP2, SUMF2, SUN1, SYBU, SYTL2, TATDN1, TCF4, TEAD2, TEDC1, TFG, TGFA, THRA, TLCD5, TMEM183A, TMEM25, TNK2, TPD52L2, TRIOBP, TUBGCP2, UBAP2L, VCF2, VNN2, VPS13A, WDR20, WDR44, WFS1, WIPI2, WTAP, XAF1, YY1AP1, ZBTB43, ZFP64, ZGPAT, ZNF226, ZNF268, ZNF410, ZNF419, ZNF674, ZNF706, ZNF780A, ZNF821, ZNF837
Column: pone.0124638.s016.xlsx-1vs2-sign-gene
Caption: changed significantly (S10 File). Tagged as significant, we found 285 (1.1%) alternative splicing events (**S11 File**)  Splicing-PCEP4.This file contains the complete dataset of the changes in alternative splicing usage in the PCEP4 dataset.(XLSX)  Click here for additional data file

Genes (207): ACIN1, ADAR, ADD3, ADGRG1, AKIP1, ALG13, ALG9, APLP2, ARAP1, ARHGAP30, ARID4B, ASNS, ATF2, ATP2C1, ATPAF1, ATRN, ATXN2L, AURKC, BANP, BBC3, BLCAP, BMF, BRF1, BTN3A1, C1orf210, CACNA1C, CALU, CAMTA2, CAPNS1, CASP10, CASP2, CASP8, CATSPERE, CCL3L1, CERT1, CHEK1, CNKSR1, CNOT2, CSDE1, CTNND1, CUX1, CYB5R3, CYBC1, DAG1, DCAF1, DDR1, DDX39A, DGKG, DIDO1, DIP2A, DMD, DNAAF3, DNAI7, DNM1, DPF1, E2F5, ECM1, ELAC2, ENDOU, ENDOV, ENG, ENSA, EPB41L2, EWSR1, FAM13B, FBXO22, FES, FMR1, FOXM1, FUT8, GART, GIPC1, GPN1, GSN, HAP1, HDAC9, HNRNPDL, HNRNPK, ICA1, IDS, IFNAR2, IFT122, IL6ST, IMPDH1, INTS14, INTS6, KCNN3, KLHDC4, LARP4, LCOR, LEF1, MAG, MAPRE2, MBD1, MCF2, MCFD2, MCM7, MEST, MGLL, MIA2, MIB2, MTERF4, MTF2, NBPF3, NEK1, NEK11, NF2, NFIA, NFKB2, NFKBIL1, NFYC, NKIRAS2, NONO, NSD2, ODF2, PAN2, PARD3, PBRM1, PBX3, PCDHGA12, PCDHGA4, PCDHGB1, PCDHGB3, PCDHGB7, PCGF5, PDE8A, PES1, PGAP2, PHF8, PIK3R5, PIKFYVE, PLA2G4C, PLGLB2, PLIN1, PML, PPHLN1, PPIE, PPP2R1B, PPT1, PROM1, PRXL2B, PTPN2, QTMAN, RARG, RBFOX2, RBM39, RBMX, RBPJ, RDM1, RELA, RNF14, RNF146, RPH3AL, RREB1, RUFY1, SATB1, SCARF1, SEC22C, SENP8, SGO1, SHMT2, SIRT5, SLC11A2, SLC26A11, SLC30A5, SMG7, SMN2, SMPD4, SMTN, SNX12, SP100, ST3GAL3, ST6GAL1, STAU2, STRADA, SUGP2, SWT1, SYK, TATDN1, TBL1X, TCF12, TCF4, TIRAP, TMEM169, TMEM183A, TMEM91, TNK2, TNRC6B, TNRC6C, TP53, TPD52L2, TRAF3, TRIM13, TTC23, UBE2D3, VCF2, WASF2, WDR20, WTAP, YTHDF2, ZFAND1, ZFYVE27, ZNF268, ZNF438, ZNF706, ZNF780A, ZNF821
Column: pone.0124638.s016.xlsx-3vs4-sign-gene

Genes (1123): ABCB9, ABCC1, ABCC10, ABL2, ACIN1, ACOT7, ACP1, ACSF3, ACTR10, ACVR1B, ADA2, ADAR, ADARB1, ADD1, ADD3, ADIPOR1, ADM, AFF1, AFF2, AFMID, AGA, AGL, AGO2, AGO3, AHCYL1, AICDA, AJUBA, AK3, AK4, ALDH2, ALDH4A1, ALDOA, ALDOC, ALG14, ALKBH2, AMIGO1, AMIGO2, AMMECR1L, AMPD3, ANAPC10, ANK2, ANKRD11, ANKRD13D, ANKS3, ANP32E, AP1AR, AP1B1, AP3S2, APC, APH1A, API5, APLP2, ARHGAP19, ARHGAP23, ARHGAP25, ARHGAP32, ARHGAP9, ARHGEF1, ARHGEF7, ARID5B, ARL15, ARMCX3, ARPC4, ARPP21, ASAP3, ASB13, ASB2, ASPH, ATF5, ATL1, ATL2, ATP10A, ATP13A2, ATP1A1, ATP2A2, ATP5F1A, ATP5ME, ATPAF1, ATRAID, ATRN, ATXN2L, AVIL, B3GNT6, BABAM2, BANK1, BBC3, BCKDHB, BCL2, BCL2L11, BCL7B, BEST1, BHLHE41, BIRC7, BLCAP, BMP1, BRI3, BRWD1, BTN3A3, BUD13, BZW2, C14orf93, C1RL, C2CD4C, C3orf18, C5orf24, CA11, CA9, CAB39, CACNA1B, CACNA1C, CACTIN, CADPS, CALCR, CALHM2, CALU, CAMK2G, CAMTA2, CANX, CAPN13, CAPZB, CARD8, CARS1, CASKIN2, CBX4, CCDC85A, CCDC88A, CCL22, CCL3, CCL3L1, CCM2, CCND3, CCNDBP1, CCNQ, CCPG1, CCR7, CCT3, CCT6B, CD109, CD22, CD24, CD48, CD53, CD59, CD68, CD79B, CD86, CD99L2, CDC42, CDH17, CDH18, CDK10, CDK6, CEACAM1, CEBPB, CEBPG, CELF6, CEP170, CEP57, CEP63, CFL2, CGREF1, CHAC1, CHAMP1, CHD3, CHID1, CHMP4C, CHN2, CIITA, CILK1, CIMIP2A, CIRBP, CITED2, CLCN3, CLDN15, CLDND1, CLEC18A, CLEC2D, CLGN, CLSPN, CLTA, CMIP, CMTR2, CNN2, CNNM2, CNOT10, CNOT2, CNOT4, CNTROB, COL4A2, COL5A1, COQ8A, CORO1B, COX11, CPNE1, CPPED1, CPSF4, CPTP, CRCP, CREB5, CREBRF, CREBZF, CRTAC1, CRY2, CSDC2, CSF2RB, CTDP1, CTNND1, CUEDC1, CUX1, CXCL16, CYB561D1, CYBA, CYBC1, CYLD, CYP2R1, CYP4V2, CYREN, CYS1, CYTIP, DAG1, DAZAP2, DBNDD1, DCAF11, DCLRE1C, DCP2, DCXR, DDIT3, DDIT4, DELE1, DENND10, DEPTOR, DGKH, DHX35, DIDO1, DIP2A, DIPK1A, DIPK1B, DIPK2A, DIS3L, DKK2, DLG1, DLG3, DMAC2, DMAC2L, DMD, DMKN, DMPK, DMTF1, DMTN, DNAJB1, DNAJC7, DNAL4, DNASE2, DOC2A, DOCK8, DOK3, DPF1, DPP7, DROSHA, DSE, DSEL, DUSP10, DYNLL1, DYRK1A, E2F5, E2F6, ECD, EEF1D, EEIG1, EEPD1, EFCAB3, EGFR, EHD3, EIF4ENIF1, EIF4G1, EIF4G2, EIF4G3, EIF5A, EIF5AL1, EIF6, ELAC2, ELMO2, ELOC, EML4, EMP1, ENDOV, ENO1, ENO2, ENO3, ENSA, EPB41L1, EPB41L2, EPHA1, EPS15, ERAP1, ERAP2, ERBIN, ERC2, ERCC6, ERN1, ERO1A, ERP29, ESRP1, ESRRA, ESRRG, ESYT2, ETF1, ETNK1, ETS1, EVA1A, EXOC1, EXOC4, EXOSC7, FAM111A, FAM111B, FAM120C, FAM13B, FAM151B, FAM162A, FAM163B, FAM167A, FAM3A, FANCB, FANCC, FBLN5, FBXO11, FCGBP, FCRL1, FCRLA, FCRLB, FDFT1, FDPS, FGD3, FGFBP2, FGGY, FGR, FLCN, FMN2, FNIP1, FNIP2, FOSL2, FOXJ3, FOXN3, FOXP1, FOXRED1, FUT8, FXR1, FYTTD1, GAA, GABPB1, GADD45B, GALNT14, GART, GBE1, GCNT1, GDF15, GEM, GEN1, GFI1, GGA1, GGA3, GGT1, GIPC1, GJC1, GJC3, GLG1, GLMP, GM2A, GMPR2, GNAI2, GNAS, GNB3, GNG13, GNGT2, GOLGA8A, GOLGA8B, GOLT1A, GPBP1, GPC5, GPI, GPN1, GPNMB, GPR146, GPR153, GPT2, GRAMD2A, GRID1, GRK6, GSDMB, GTPBP3, GUCY1A1, GUK1, H2AC6, H2AJ, H3C10, HAVCR2, HCAR2, HCAR3, HCK, HDGF, HDHD5, HEPACAM2, HES1, HIF1A, HILPDA, HIVEP3, HLA-DOB, HMCN1, HMGCS1, HMGN3, HMMR, HNRNPK, HOXA10, HOXB9, HOXC13, HPCAL1, HSD17B4, HSP90B1, HSPA1A, HSPA1B, HSPA6, HSPB1, HYAL1, HYLS1, IDS, IFFO1, IFI16, IFI30, IFI44L, IFITM3, IFNLR1, IFT80, IGFBP2, IGFBP6, IGSF11, IKBKE, IKZF1, IKZF3, IL10, IL17C, IL18R1, IL2RB, IL4R, ILRUN, IMPDH1, INHBE, INPP4A, INPP5K, INSIG1, INTS11, INTS6, IPO8, IQCN, IQSEC1, IRF2BP2, IRF3, IRF4, IRF5, IRF9, ISCU, ISG15, ISG20, ISYNA1, ITGA3, ITGAE, ITGAL, ITGAX, ITGB1, ITGB2, ITPR3, JDP2, KCNH2, KCNIP2, KCNJ11, KCNMB4, KCNN1, KCNN3, KCP, KDM2B, KDM3A, KIAA0040, KIAA1217, KLC2, KLC4, KLF10, KLF15, KLF6, KLHL29, KLHL7, KLK1, KLK4, KTN1, LACTB, LAMC3, LAS1L, LBR, LDHA, LEMD1, LEMD2, LEPROT, LIG4, LIMS1, LRATD2, LRCH1, LRP2, LRP5, LRP8, LRRC2, LRRC24, LRRC25, LRRC32, LRRC4, LRRC8D, LRRFIP1, LSM1, LSM5, LSS, LTBP1, LUC7L2, LY9, LYSMD2, M6PR, MACROH2A1, MADD, MAP2K5, MAP3K3, MAP7, MAP7D3, MAPRE2, MARF1, MARK3, MAST4, MAT1A, MBD1, MBNL3, MCFD2, MDGA2, MDH1, MDM4, MEF2B, MEF2C, MEST, METTL16, METTL26, MFAP4, MGAT3, MGLL, MIA2, MIB2, MICAL3, MID1IP1, MIDEAS, MIF4GD, MMP7, MNMIP1, MON1A, MORF4L2, MPP1, MPPE1, MPST, MRNIP, MRO, MRPL43, MS4A14, MSANTD3, MTERF4, MTF2, MTFR1L, MTHFD2, MTRFR, MUC1, MVB12A, MX1, MXD1, MXD4, MXI1, MYB, MYBL1, MYLIP, MYO10, MYO1B, MYO1G, MZF1, N4BP3, NAALADL1, NADK, NADK2, NAPA, NATD1, NCALD, NCAM1, NCDN, NCOA4, NCOA7, NCOR2, NDC1, NDFIP2, NDOR1, NDRG1, NDUFAF3, NDUFB4, NDUFS1, NDUFV1, NEBL, NECTIN1, NEGR1, NEIL2, NEK3, NEK6, NEMP1, NF2, NFATC1, NFATC4, NFRKB, NIBAN1, NINJ1, NIPA1, NKAIN4, NKAPD1, NKIRAS2, NKPD1, NKRF, NKX3-1, NLGN4X, NLK, NLRC5, NLRP1, NONO, NOTUM, NOXA1, NR1D2, NR2E3, NREP, NRN1, NSD2, NSG1, NUBPL, NUDCD1, NUMB, NUP58, NXPE3, OAS2, ODAPH, ODF2, ODF2L, OGT, OR51E1, ORMDL1, OS9, OSCAR, OXLD1, P2RX5, P2RY8, P4HA1, PABIR3, PABPC4, PAICS, PAK4, PALM2AKAP2, PALS1, PAM, PANK1, PANK2, PARN, PARP15, PARP3, PAXBP1, PBX3, PCBP4, PCDHGA1, PCDHGB2, PCK2, PCMT1, PDE4D, PDE8A, PDHB, PDIK1L, PDK1, PDK2, PECAM1, PER3, PES1, PEX11B, PEX16, PEX5, PFKFB4, PFKP, PFN2, PGAM4, PGAP2, PGBDF, PGK1, PGM1, PHACTR1, PHF14, PHF21B, PHKA1, PHTF2, PICALM, PIK3C2B, PILRA, PKIG, PKM, PLA2G6, PLEKHG4, PLEKHG5, PLIN3, PLK4, PLPP7, PLS1, PMAIP1, PML, PNPLA8, POC1A, POC1B, POFUT4, POGZ, POLR3H, POMT1, POT1, POU2AF2, POU2F1, POU6F1, PPAN-P2RY11, PPARG, PPFIA4, PPHLN1, PPP1R12B, PPP1R15A, PPP1R16B, PPP2R1A, PPP2R5D, PPP6R2, PPP6R3, PPT2, PQBP1, PRDM1, PRDM11, PRELID3B, PRKACB, PRKD2, PRKRA, PRNP, PRSS8, PRUNE2, PRX, PSAT1, PSMA5, PSMA8, PSMB2, PSMC4, PTAFR, PTBP3, PTCH1, PTK2, PTPA, PTPN12, PTPN13, PXDNL, PYCR1, PYGO1, PYY, QRICH2, RAB11A, RAB1A, RAB27A, RAB2A, RAB3IP, RAB40C, RABEPK, RAD23B, RAP1B, RAP1GDS1, RAPGEF1, RAPGEF6, RASGRP2, RASGRP4, RASL10B, RASSF4, RASSF6, RBAK, RBBP7, RBFOX2, RBKS, RBL1, RBM14-RBM4, RBM24, RBM34, RBM38, RBM39, RBM4, RBMX, RBPJ, RC3H2, RELA, RFC5, RGS1, RGS16, RGS2, RGS3, RHBDL1, RIMS2, RIMS3, RIOK1, RIOX2, RIPOR2, RLF, RNF121, RNF138, RNF14, RNF187, RNF214, RNF38, RNF41, RPAIN, RPL10, RPL14, RPL15, RPL17, RPL31, RPL34, RPL36A-HNRNPH2, RPL8, RPS19BP1, RPS21, RPS24, RPS27, RPS29, RPSA2, RRAGD, RRBP1, RREB1, RRM2B, RSAD2, RSRC2, RTN4, RUBCNL, RUFY1, S100A4, S100Z, SAMD4A, SAT1, SATB1, SATB2, SAXO2, SCAF4, SCARF1, SCARF2, SCNN1G, SDCBP2, SDR16C5, SEC14L1, SEC14L5, SEC24A, SEC31A, SEMA4A, SERTAD3, SESN2, SET, SF1, SGO1, SH3BP5, SH3KBP1, SHFL, SHMT2, SIRPA, SIRPB1, SIRT1, SIVA1, SLAIN1, SLAMF6, SLAMF7, SLC10A5, SLC11A2, SLC12A2, SLC12A4, SLC12A6, SLC15A3, SLC16A6, SLC18A2, SLC1A2, SLC1A5, SLC23A2, SLC25A25, SLC25A36, SLC2A1, SLC30A5, SLC38A5, SLC39A14, SLC3A2, SLC41A3, SLC43A1, SLC43A3, SLC46A3, SLC4A2, SLC66A2, SLC6A6, SLC6A9, SLC9A1, SMAD3, SMAP2, SMARCAD1, SMG7, SMIM12, SMIM26, SMIM29, SMIM8, SMN2, SMPD4, SNAI3, SNTB1, SNU13, SNX12, SNX18, SNX9, SOAT2, SOCS5, SP100, SPATA6, SPIRE2, SPMIP7, SPNS1, SPNS3, SPOCD1, SPTAN1, SRPRA, SRRT, SSPN, SSR4, SSU72, ST6GAL1, STAG2, STARD3, STARD4, STAT3, STAT4, STAT6, STAU2, STC2, STMN1, STOX1, STRADA, STRBP, STX16, STYX, SUCLG2, SUGP2, SUMF1, SUN1, SUN2, SUSD3, SYCE1L, SYNC, SYNE2, SYNGR1, SYTL1, SYTL2, TAF1C, TAP2, TAS1R3, TBC1D1, TBC1D16, TBC1D24, TBC1D8, TBCK, TBL1X, TCAF1, TCF12, TCF4, TCP1, TEC, TEF, TENT4A, TET2, TEX19, TEX22, TFG, TGIF2, THRA, THSD4, THSD7A, TJP2, TLCD4-RWDD3, TLCD5, TLK1, TMEM129, TMEM156, TMEM214, TMEM219, TMEM229B, TMEM25, TMEM74, TMTC1, TMUB2, TNFAIP3, TNFRSF13B, TNFRSF1B, TNK2, TNNI1, TNRC6B, TNS1, TOM1, TOX2, TP53, TP63, TPD52, TPD52L2, TPGS1, TPI1, TPRG1L, TRAF3, TRAF5, TRAPPC5, TRAPPC6B, TREML2, TRIB2, TRIB3, TRIM23, TRIM55, TRIOBP, TRMT1L, TRO, TSC2, TSC22D1, TSLIG3B, TSPAN11, TTC27, TTI2, TTLL3, TUBA1A, TUBB3, TUBGCP2, TXN, TYMS, UAP1L1, UBA5, UBE2E1, UBE2H, UBE4A, UBN1, UHMK1, ULBP1, UNKL, UQCRHL, UROD, USP18, USP20, UTP14A, VAV3, VCF2, VDAC1, VEGFA, VEZT, VPS13A, VPS35L, WARS1, WASF3, WDHD1, WDR13, WDR20, WDR45, WDSUB1, WEE1, WHRN, WIPI2, WNK3, WNT10A, WNT5A, WNT7B, WSB1, WTAP, WWC3, WWP2, XPNPEP1, XRCC3, YIF1B, YME1L1, YPEL3, YPEL4, YPEL5, YTHDF2, YWHAZ, YY1AP1, ZBED1, ZBTB1, ZBTB14, ZBTB43, ZBTB46, ZDHHC16, ZDHHC4, ZDHHC7, ZEB1, ZEB2, ZFAND1, ZFP64, ZFTA, ZFTRAF1, ZFX, ZMYM5, ZMYND8, ZNF138, ZNF160, ZNF200, ZNF268, ZNF292, ZNF331, ZNF410, ZNF423, ZNF425, ZNF557, ZNF573, ZNF580, ZNF594, ZNF623, ZNF653, ZNF655, ZNF706, ZNF74, ZNF771, ZNF780A, ZNF790, ZNF821, ZRANB2
Column: pone.0124638.s015.xlsx-1vs2-sign-gene
Caption: alternative isoforms were computed with confidence by Cuffdiff, of which 1433 (5.9%) changed significantly (**S10 File**)  Isoform-PCEP4.This file contains the changes isoform levels in the PCEP4 dataset, first and second biological replicates respectively. Plus the tracking output generated by Cuffdiff.(XLSX)  Click here for additional data file

Paper: PMC4487896 (part 7 of 8)
